Paper: PMC7933252 (part 1 of 4)
Source: Rummagene, which extracts columns of genes from supplementary tables. Genes are given as human symbols even where the study used another organism, and not in the table's order.

Column: 41598_2021_84350_MOESM8_ESM.xlsx-1231-Unnamed_4
Caption: Supplementary Table 2b
Genes (313): ACAP2, ACVR1C, ADAM12, ADAM22, ADAM7, ADARB1, ADCY1, AGAP1, AIF1L, AMELX, AMPH, ANKRD55, ANTXR1, APPL2, AQP2, AQP4, ARL5A, ASAH2B, ASB14, ASXL2, ATP8B1, AZIN1, B3GLCT, BEND6, BGN, BLZF1, BMAL1, BTN3A2, BTRC, C11orf87, C14orf132, CACNA1E, CACNA2D2, CAMK2A, CAPZB, CBLB, CC2D1A, CCDC142, CCDC184, CCKBR, CCNT1, CCP110, CCR5, CDH8, CELF4, CEP43, CFAP107, CILP2, CLEC16A, CLOCK, CLTC, COLGALT2, CREB3L2, CREB3L3, CRKL, CRTC3, CSF2RB, CTDSPL, DCAF5, DENND4A, DLK1, DOCK3, DPP3, DPYSL5, DSC3, DSCAML1, DUSP4, EDA, EIF4B, ELAVL4, EPC2, ERMN, ESR1, EVI5, FAIM2, FAM120C, FAM133A, FASLG, FASTKD1, FBXO33, FBXO40, FKTN, FNIP2, FOXK1, FOXO4, FOXP1, FRMPD4, FZD4, GABBR2, GAN, GASK1A, GDNF, GFRA2, GLG1, GNAI2, GOLGA7B, GOPC, GPAM, GPC5, GPR179, GPRIN3, GRAMD2B, GSK3B, HDGF, HECTD4, HIP1, HIVEP3, HM13, HOXB3, HOXC4, HPSE2, HTR7, IER5L, IFNE, IKZF1, IL5RA, IMPG1, IQCB1, IQSEC2, ITGB8, ITGBL1, JAZF1, KANSL1L, KCMF1, KCNC3, KHDRBS1, KIAA0513, KLF15, KLK13, KMT2A, KPNA6, KRTAP7-1, LDAH, LMX1B, LPP, LRRC4C, LYRM1, MAB21L1, MAGI1, MAP3K6, MATCAP1, MBOAT7, MECP2, MED26, MEF2C, MEIS2, METTL9, MICU2, MME, MORN1, MT1B, MYOZ3, NAA15, NAMPT, NBPF1, NCAM1, NCAPG2, NCKAP5, NCOA2, NFIA, NISCH, NR2C2, NRXN3, NSL1, NT5DC2, NTM, NTNG1, NUP214, NYAP2, NYNRIN, OAS3, ONECUT2, OSM, P2RX4, P3H2, PACSIN1, PCLO, PGAP1, PHC2, PLEKHS1, PLGLB1, PLGLB2, POLR1F, PPARGC1B, PPM1D, PPM1E, PPP2R1B, PPP3CA, PRAME, PRDM16, PRKCI, PRMT2, PRR20A, PRR20B, PRR20C, PRR20D, PRR20E, PSIP1, PSME3, PTCHD4, PXN, PYGO1, QKI, QPRT, RASA1, RB1CC1, RBM33, RBM4, RBM41, REPS2, RFLNB, RFTN2, RFXAP, RIMS1, RIOX2, RNASEL, RNF207, RORA, RPS3A, RRAS2, RUVBL1, SALL3, SCD, SCIMP, SCN8A, SEC13, SEC23IP, SELENOK, SERPINB5, SFXN3, SHISA7, SIAH3, SIX3, SLC12A1, SLC35G1, SLC51B, SLC66A1, SLC6A1, SMAD4, SMARCA2, SMG6, SMIM8, SNAPC1, SNX12, SOST, SOX12, SOX5, SPATS2L, SPECC1L, SRGAP2B, ST6GALNAC5, STARD3NL, STAT1, STIM2, STN1, STON2, STRN4, SULF1, SUSD4, SYNC, TANK, TAS2R1, TCEANC2, TEF, TIAM1, TLCD5, TMC5, TMED5, TMED7, TMEM115, TMEM252, TMEM35A, TMEM74, TNRC18, TOMM6, TOX, TPD52L3, TRAK1, TRIP12, TRMT5, TTC28, TUBGCP5, TXNRD3, UGT2A1, UGT2A2, UHRF1, UIMC1, UPF2, USP4, VPS33A, VRK2, VSIG1, WBP1L, WDR7, WIPF1, XPO4, ZBP1, ZBTB38, ZFC3H1, ZFX, ZFYVE16, ZIC1, ZNF174, ZNF215, ZNF318, ZNF430, ZNF587B, ZNF616, ZNF644, ZNF664, ZNF704, ZNF814, ZNHIT6

Column: 41598_2021_84350_MOESM8_ESM.xlsx-1268-Unnamed_4
Caption: Supplementary Table 2b
Genes (83): ADAMTS17, ADAMTS4, ALKBH5, ATOSB, BMP8A, BNIPL, C16orf54, CA5B, CBFA2T2, CCNF, CEPT1, CFAP418, CHSY1, CMIP, COG2, CSMD3, DBH, DOC2B, DUS1L, EEPD1, EGR4, EHD2, ESS2, EXPH5, FAM43B, FBXL20, FCAR, FCRL6, HOGA1, HOOK3, HPD, IDH3B, IL24, INPP5B, IQSEC2, ITGAM, LGI3, LLGL1, LTO1, LURAP1L, LZTS1, MGRN1, MILR1, MOB3B, MPI, MS4A10, MTMR1, NCS1, NKIRAS2, OLFM2, PDCD11, POM121, POM121C, PTGIS, PYY, RARS2, RING1, RNF24, RNF39, SCIMP, SEMA3D, SLC12A4, SLC8A2, SLX4, SNX15, SNX21, SPMIP5, SRGAP1, STXBP1, TADA3, TARP, TERF1, TGFB1I1, TLE5, TMEM229A, UNC5A, USB1, ZFP41, ZIK1, ZNF493, ZNF579, ZNF587, ZNF740

Column: 41598_2021_84350_MOESM8_ESM.xlsx-3135-Unnamed_4
Caption: Supplementary Table 2b
Genes (678): ABCC4, ABHD2, ABR, ACTA1, ACVRL1, ADAM33, ADCY1, ADIG, ADIPOR2, ADM2, AGO1, AGO3, AGPAT5, AHR, AK2, AKAP6, AKT3, ALX3, ALX4, ANK2, ANKRD11, ANKRD39, ANKRD52, AP1S3, AP5B1, APOBEC3A, APOBEC3B, APOBEC3G, APRT, ARHGAP30, ARHGAP6, ARL1, ARL5B, ARPC1A, ARRB1, ASAP1, ASB16, ASB6, ASTN1, ATG7, ATP13A2, ATP1B2, ATP5MF-PTCD1, ATRN, BACE2, BCAM, BCL11A, BEGAIN, BHMT2, BICRAL, BIN3, BRSK2, BTN2A1, C11orf86, C14orf132, C5orf24, CACNA1C, CACNA2D1, CACNB4, CADM3, CAMK1D, CAMK1G, CAMLG, CAPN6, CAPRIN1, CARHSP1, CAVIN2, CBX7, CCBE1, CCDC142, CCDC177, CCDC186, CCDC9B, CCNC, CCNI2, CD28, CDCP1, CDK19, CDKL1, CDKN1A, CDKN2AIP, CDKN2D, CDON, CEP350, CEP55, CFH, CFL2, CHD6, CHST12, CLCN6, CLDN5, CLEC12B, CLIC5, CLN8, CNEP1R1, CNGA2, COG2, COL23A1, COL8A2, COPG2, COPS7B, COPZ1, COQ10B, COQ9, CPM, CREB1, CREBZF, CREG1, CRYBG3, CSMD2, CSNK1G1, CTAG2, CTDP1, CTPS2, CTSE, CTSO, CTTNBP2NL, CYB561, CYB561D1, CYB5B, CYBRD1, CYP11B1, CYP20A1, CYP21A2, CYP26A1, CYP4A22, DAZL, DCN, DENND4B, DENND4C, DFFA, DGKD, DGKH, DHCR7, DHFR, DHX8, DLAT, DLGAP4, DLK1, DMRT2, DNAAF10, DNAJB12, DNAJC22, DNM1L, DNMT3A, DOK7, DPP8, DPYSL3, DPYSL5, DSC3, DSG1, DUOXA1, E2F2, EDC3, EFTUD2, EHD4, EHF, EIF4E2, ELK1, ELL2, EMC10, ENPP1, ENTPD3, EPB41L1, EPB41L5, EPHA10, EPHA4, ERI2, ETF1, FAAP20, FAAP24, FAM120C, FAM168B, FAM227A, FAM53C, FAM78A, FBXL20, FBXO11, FBXO28, FCER1G, FCRL5, FECH, FHL3, FLI1, FLOT2, FMNL3, FN1, FNBP1, FNBP1L, FOSL1, FRS2, FSAF1, FSHB, FSTL3, FUBP1, FXN, G6PC1, GABBR2, GABRP, GALNT1, GALNT15, GALP, GARIN1A, GAS7, GATA5, GFOD1, GINS4, GIPC3, GLP1R, GLRX5, GLS, GLUD1, GNAQ, GNAT1, GPER1, GRAMD1B, GRB2, GREB1, GRHL2, GRIN3A, GRM1, GSTT2B, GUCD1, HDAC9, HDLBP, HEPACAM, HEYL, HIP1, HIPK3, HK1, HMGCL, HMOX2, HOXA3, HOXB3, HSD17B10, HTR5A, HYLS1, IDE, IDH3G, IFT22, IGFBP5, IGLON5, IL7R, INPP5J, IQCE, IQSEC1, IRF2, IRGQ, ITCH, IVD, JAM3, JPH3, JUP, KANK1, KANK2, KATNB1, KATNIP, KCNA6, KCNH1, KCNH6, KCNJ13, KCNJ4, KCNK5, KCNQ5, KCTD2, KCTD5, KDM3B, KIF23, KLC2, KLF7, KLF9, KLHL18, KLHL31, KLK5, KLRG2, KMT2C, KRT80, KRT84, KRTAP5-10, LAMTOR3, LCE1A, LCOR, LHFPL4, LHX6, LIMD2, LONP2, LPAR5, LPCAT1, LPIN1, LRRC2, LRRC27, LRRC3, LRRC32, LRRC38, LRRC55, LSM12, LYPD5, LZTS3, M1AP, MACROD2, MAF1, MAP3K20, MAPRE2, MARCHF3, MAT2A, MAU2, MAVS, MBD1, MBOAT2, MBTD1, MCRS1, MEIS2, MEN1, METTL8, MGAT5B, MGLL, MICOS10, MKI67, MKLN1, MLLT6, MLXIP, MMP24, MOGAT2, MPP1, MPP7, MPRIP, MRC2, MSANTD1, MSN, MSRB3, MTX3, MYCL, MYO1C, NAT10, NATD1, NAV1, NAV2, NCAPH2, NCCRP1, NCDN, NCK1, NDOR1, NF2, NFASC, NFATC1, NFATC2, NFIX, NGFR, NHERF4, NKAIN1, NKD1, NOCT, NOL12, NOS1, NPPC, NRG1, NT5E, NUDC, NUDT5, OASL, OGFOD3, OPN1MW, OPRM1, OPTC, ORAI2, ORC2, OS9, OSBPL7, OSER1, OTUD3, OTUD5, OTUD6A, P2RX4, PACS1, PACSIN1, PADI2, PAFAH1B2, PAG1, PALM2AKAP2, PARP15, PAX5, PAX8, PAX9, PCDH19, PCYT2, PDLIM1, PDPR, PDXDC1, PDZD7, PES1, PEX10, PEX3, PFKFB4, PFN2, PHACTR1, PHKG2, PHLDB1, PIAS2, PICALM, PIK3R3, PIK3R5, PIM1, PITPNC1, PKN2, PKNOX1, PLCH2, PLCXD2, PLEKHA8, PLEKHG7, PLXNA1, PLXNA4, PNPT1, POLA1, POLH, POLR3A, POLR3C, POP4, POTEM, POU2F1, POU2F2, POU2F3, PPIL4, PPM1A, PPP1R11, PPP1R12A, PPP1R9B, PPP2R5E, PPP3R1, PRDM11, PRKD3, PRLR, PRMT2, PRP4K, PRR11, PRR14L, PRR23B, PRR5, PSMD11, PSRC1, PTCD1, PTEN, PTGFR, PTPN13, PTPN18, PTPRD, PVR, PXDC1, PXN, QSOX2, RAB37, RAB7A, RABL2A, RABL2B, RAD1, RAD23B, RALGPS1, RAMP3, RAP1GAP2, RAP2C, RAPGEF1, RASD2, RASGRP1, RASL12, RASSF8, RBBP4, RBBP5, RBL2, RBM19, RBMS2, RBP1, RFX1, RFX7, RGS11, RGS3, RHOA, RHOQ, RIC8B, RMND5A, RNF103, RNF150, RNF4, RNF41, RORC, RPA2, RPL22, RPL28, RPS6KB1, RSL1D1, RSRC2, RTL10, RTL6, RUNDC1, S100A7A, S100B, SACK1H, SCRIB, SCRT1, SDC4, SDR16C5, SEC62, SEC63, SECISBP2L, SEMA6C, SENP1, SENP5, SERF2, SESN3, SETD6, SF3B3, SH3PXD2B, SHANK1, SHANK3, SHB, SHISA6, SHROOM2, SIDT1, SIN3B, SLAMF8, SLC10A1, SLC10A3, SLC13A3, SLC18A3, SLC1A1, SLC22A23, SLC26A1, SLC2A1, SLC2A10, SLC43A2, SLC6A17, SLC7A1, SLC8A3, SLCO2B1, SLIT3, SMARCD2, SMPDL3B, SMYD2, SNRPD3, SNX12, SNX13, SOCS7, SOHLH2, SOX6, SP2, SPATA12, SPATA19, SPATS2L, SPRING1, SPRR4, SPTBN1, SPTBN2, SPTLC3, SRGAP1, SRGAP2, ST3GAL1, STAT3, STEEP1, STK32C, STUM, STX1A, SUFU, SUGP2, SULT1C4, SUSD6, SV2C, SYN1, SYNPO2, SYP, SYPL2, SYT5, SZRD1, TARP, TATDN2, TBC1D16, TBX18, TCAF1, TCEANC2, TECR, TEF, TEX264, TFCP2L1, THY1, TIMM50, TIPARP, TIPE1, TIPRL, TLX1, TM2D3, TMC5, TMEM121B, TMEM140, TMEM163, TMEM164, TMEM176A, TMEM184A, TMEM222, TMEM229B, TMEM234, TMEM237, TMEM252, TMEM38A, TNFRSF13C, TNNI1, TNRC6B, TOM1L2, TPD52L1, TPM1, TRABD2B, TRAM2, TRIM16, TRIM41, TRIM58, TRIM62, TRIM65, TRIM7, TRPC3, TRPM7, TSPAN9, TTC21B, UBE2D4, UBE2E2, UBE2F, UBE2L6, UBXN4, UCP3, UNC13D, UPF2, UQCC3, URGCP, UROC1, UTP25, VASH1, VAT1, VHL, VIPR2, VNN2, VSX2, VWA3A, WASL, WDR13, WDR88, WDTC1, WIPF2, WNT4, XPO7, XRN1, YBX1, YBX3, YIPF4, YTHDF3, YY1AP1, ZBTB8B, ZC3H7B, ZC3HAV1, ZCCHC14, ZCCHC17, ZDHHC22, ZFHX2, ZFYVE16, ZFYVE27, ZHX2, ZKSCAN1, ZKSCAN3, ZKSCAN7, ZKSCAN8, ZMYND19, ZNF107, ZNF117, ZNF200, ZNF300, ZNF346, ZNF473, ZNF561, ZNF621, ZNF711, ZNF714, ZNF761, ZNF800, ZNF827

Column: 41598_2021_84350_MOESM8_ESM.xlsx-3648-Unnamed_4
Caption: Supplementary Table 2b
Genes (9): AGAP1, CCNF, CUX1, DNAJC5, FOXD3, INPP5A, LPL, TBC1D10C, UPF1

Column: 41598_2021_84350_MOESM8_ESM.xlsx-3687_TS-TargetScan7_2__miR-3687_4442_predicted_targets
Caption: Supplementary Table 2b
Genes (615): AAK1, ABCA13, ABHD6, ABI2, ABLIM1, ACOT11, ACOT9, ACSL4, ACTL6B, ACVR2B, ADAMTS16, ADCY9, ADCYAP1R1, ADD1, ADNP2, AGPAT2, AJAP1, AKAP13, AKAP17A, AKR7A2, AMH, ANKRD23, ANKRD45, ANKRD63, ANP32A, APC2, APOC4, AQP1, ARC, ARHGEF28, ARHGEF39, ARHGEF7, ARMC5, ARSK, ASAP1, ASB16, ASB6, ATF3, ATOH7, ATP1A2, ATP6V0D1, ATP6V0E2, ATPAF2, ATXN3, AURKA, B4GALT7, BARHL1, BCDIN3D, BCL3, BET1L, BGN, BICRA, BRD3, BRF1, BRME1, BRMS1, C1QTNF8, C1orf198, C1orf21, C2CD2L, C2orf68, C4orf50, CACFD1, CACNA1B, CACNG2, CACNG4, CACNG8, CAMK1D, CAMK2N1, CAMKK1, CARHSP1, CATSPER1, CBFA2T2, CC2D1A, CCDC170, CCDC9B, CCL16, CD244, CD2BP2, CD300E, CD6, CD82, CDC40, CDCP1, CDH17, CDH24, CDHR3, CDK4, CDPF1, CDX2, CECR2, CELF1, CELSR2, CENPB, CFAP97D1, CHMP6, CHMP7, CIMAP1C, CLK3, CLMB, CLOCK, CLPTM1L, CMTM4, CNDP2, COQ8A, CORO7, CPED1, CPTP, CREM, CRISPLD2, CSNK1A1, CTDNEP1, CTIF, CXCL9, CYB561, CYP7A1, DDX46, DENND6B, DGCR6L, DHX33, DIP2C, DLG4, DLGAP3, DLGAP4, DLX1, DNAAF5, DNAL1, DRAXIN, DRD2, DST, DUSP15, DUSP16, DUSP8, DYNC1LI2, DYRK1A, EBF1, ECE1, EEF2, EEFSEC, EEIG1, EFNA5, EFNB2, EHD1, EHMT1, EIF4EBP2, EMP2, EMX2, ESS2, EXTL3, FA2H, FADS6, FAHD2A, FAIM2, FAM168A, FAM234B, FAM53B, FANCA, FASN, FBXL18, FBXO46, FCHSD1, FCRLB, FER, FERMT1, FGFRL1, FHL1, FLRT2, FLYWCH1, FOSL2, FOXD1, FOXK1, FOXO6, FOXP1, FRK, FRRS1L, FSTL3, FSTL4, FUS, FXR2, GABRA4, GABRQ, GALNT15, GARNL3, GBA1, GCH1, GDF11, GDF7, GID4, GIGYF1, GIT1, GLI4, GM2A, GNA12, GNAT1, GNL3L, GOPC, GPD1, GPIHBP1, GPR161, GPR20, GPR35, GPRC5B, GRM6, GYS1, H1-2, H2BC21, H2BC5, H2BW1, H2BW2, H3C10, HAO2, HARS1, HAS2, HELLS, HGS, HMOX1, HMX1, HMX3, HNRNPUL2, HOOK3, HOXA9, HOXB6, HOXC12, HPS4, HS6ST1, HSP90B1, HSPA1B, HTRA3, IBA57, IFFO1, IFFO2, IFT38, IGF1R, IGF2, IGLON5, IKBKG, IL12RB2, IL15RA, IL6R, IMP4, IMPA2, ING5, INPPL1, IP6K1, IQSEC2, IRGQ, IRX3, ISL2, ITGB1BP1, JARID2, JDP2, KAT7, KAZALD1, KBTBD11, KBTBD12, KCNJ13, KDM6B, KDM7A, KIAA0930, KIF1C, KIF21B, KIF26A, KIF5C, LCN12, LDLR, LGI2, LIPA, LLGL1, LNPEP, LRRC2, LRRC40, LSM11, LSMEM2, LYL1, LYNX1, LYPLA2, LZTS3, MACC1, MAFF, MAGI2, MAP2K7, MAPK1, MARF1, MATCAP2, MBD3, MCTS1, MEAK7, MECP2, MED16, MELTF, MEMO1, METTL15, MFGE8, MFRP, MFSD6, MGRN1, MIER2, MISP, MMS19, MNT, MON1B, MPND, MRNIP, MROH6, MROH9, MSI2, MSRB3, MTA2, MTCL3, MVB12A, MVB12B, MYDGF, MYL6B, N4BP1, NAA40, NAALADL1, NATD1, NCS1, NETO1, NEURL4, NEUROD2, NFIC, NFIX, NIBAN2, NIF3L1, NINJ1, NIPSNAP3B, NKD1, NKRF, NKX1-2, NLRP1, NMNAT1, NOS1, NOVA2, NPAS3, NPTX1, NTSR1, NUF2, NXPE3, OGN, OGT, OLFML2A, OMP, OSBP, OSBPL5, P2RX5, P2RY6, PACC1, PAN2, PATZ1, PCARE, PCBP2, PDCD6IP, PDE1B, PDE7B, PDGFA, PDXK, PDZD4, PELI2, PEX26, PFKFB4, PGAM5, PGAP4, PGAP6, PGP, PGRMC2, PHACTR1, PHETA1, PHF1, PHF12, PHF13, PHLPP1, PHOSPHO1, PIGG, PIM3, PITPNA, PITPNM3, PLCB2, PLCB3, PLIN4, PLSCR1, PLXNA1, PM20D1, POM121, POU2F2, PPARD, PPME1, PPP1R15A, PPP1R3B, PRDM10, PRDM12, PRDM15, PRICKLE1, PRIMA1, PRLHR, PROSER1, PROX2, PRR11, PRR19, PRSS21, PRXL2A, PSD, PSME4, PSMG1, PSMG4, PTAFR, PTGR2, PTK6, PTP4A3, PTPN21, PTPRE, RAB13, RAB3C, RAB3IL1, RAB4A, RANBP10, RAP1GAP2, RAP2B, RASAL2, RASGRF1, RAVER1, RAX, RBBP9, RBM23, RBM7, RBMS1, RCL1, RCOR2, RDH13, REEP6, RELB, RETN, RFFL, RFWD3, RHPN1, RILPL1, RIMKLB, RIMS2, RIOK2, RIPK1, RMI2, RNF126, RNF216, RNF5, ROBO2, RPL13, RPL24, RPL37, RPRM, RPTOR, RTP4, SACK1F, SAMD1, SAMD4A, SBNO1, SCD, SCRT1, SDC1, SERPINB5, SESTD1, SETBP1, SH3RF1, SHISA9, SIK1, SIRT2, SKIDA1, SLC11A1, SLC17A9, SLC25A15, SLC26A1, SLC35D1, SLC35E2B, SLC38A1, SLC38A7, SLC45A4, SLC7A1, SLC9A2, SLIT1, SMARCA5, SMURF2, SNORC, SNX21, SNX24, SOX8, SP8, SP9, SPECC1L, SPIB, SPNS2, SPO11, SPSB3, SRPK1, STAMBP, STX16, STX7, SV2B, SV2C, SYNGR1, SYNGR3, SYPL2, SYT15, SZT2, TANC2, TAS1R1, TBC1D13, TBC1D16, TBC1D3, TBC1D3F, TBCC, TBX3, TCF3, TEAD1, TEAD3, TEPSIN, TERT, TFAP2B, TFCP2L1, TFG, TGFBR3L, TGM3, THUMPD3, TICAM1, TIMP2, TIPE3, TMCC1, TMED5, TMEM127, TMEM167B, TMEM179, TMEM201, TMEM240, TMEM250, TMEM259, TMEM92, TNNI1, TNS4, TOR4A, TPPP, TRAF3, TRAF7, TRIM25, TRIM27, TRIM58, TRIM67, TRIM71, TRMO, TROAP, TSC1, TSC22D2, TSPAN14, TSR3, TSTD2, TTC22, TTL, TTPAL, TULP1, TWF2, TXNRD3, TYRO3, U2AF2, UBE2F, UBE2J2, UBE2O, UBR7, UCN2, UGGT1, UNC5C, UQCC3, URGCP, USP30, USP49, USP7, VANGL2, VEGFA, VGLL3, VIPR1, VPS37B, VWA1, WDFY4, WDR97, WHAMM, WNK2, WTIP, XRCC2, XRN1, YDJC, ZBED1, ZBTB46, ZBTB8B, ZDHHC2, ZEB2, ZFAND5, ZFP1, ZFR2, ZMAT3, ZNF189, ZNF276, ZNF277, ZNF331, ZNF341, ZNF394, ZNF468, ZNF529, ZNF541, ZNF562, ZNF605, ZNF629, ZNF703, ZNF704, ZNF765, ZNF780B, ZNF787, ZNF8, ZNRD2, ZPLD1

Column: 41598_2021_84350_MOESM8_ESM.xlsx-3937-Unnamed_4
Caption: Supplementary Table 2b
Genes (54): ABR, AK2, ANO9, APH1A, ARHGAP44, BCAN, CACYBP, CHLSN, CNOT1, CRTC3, CSF2RB, CYSTM1, DCAF12L2, DCLK2, DIS3L2, FAM53A, FBRSL1, FOSB, GABRB1, GALNT7, GFRA2, GPR17, GRM4, HMGA1, IFNAR1, IGF1R, JPT1, KCNC3, KCNQ2, KRT23, KRT82, KRTAP11-1, M1AP, NCS1, NPLOC4, NPW, OTP, POU3F1, PRKAG3, PSMB6, PTAFR, RAI1, SHOX, SIRAL1, SLC29A4, SMG1, SNX8, SON, TAP2, TBL1XR1, USP9X, WDFY1, ZBTB20, ZFR2

Column: 41598_2021_84350_MOESM8_ESM.xlsx-4632-Unnamed_4
Caption: Supplementary Table 2b
Genes (672): AARS1, ABHD12, ABL1, ABR, ABTB2, ACACA, ACVR2B, ADAM10, ADAM17, ADAM28, ADAMTS10, ADAMTS4, ADCY6, ADGRG5, ADIPOR2, AGAP1, AGO1, AIF1L, AK3, AKAP6, AKIRIN2, AKT2, ALG14, ALKBH1, ALX4, AMER1, AMOT, AMPD3, ANKFY1, ANKRA2, ANKRD23, ANKRD63, ANKS6, ANXA6, AQP2, ARFGAP1, ARHGEF2, ARHGEF4, ARHGEF6, ARIH2, ARL4A, ARL6IP1, ARMC8, ARRB1, ARSD, ASIC1, ASPNAT, ATG9A, ATP11B, ATP1B1, ATP2B4, ATP9B, AWAT2, AXIN2, AZI2, BAZ2A, BCAN, BCL2L14, BCL2L15, BCL7A, BCL9L, BCORL1, BPIFB2, BRD2, BRD4, BRPF3, BTBD9, BTN2A2, C10orf105, C11orf86, C17orf67, C19orf47, C1QTNF6, C1orf21, C20orf202, C2CD5, C8orf58, CA7, CACFD1, CACNA1E, CACNA2D2, CACNA2D4, CAPN6, CASS4, CAV2, CAVIN1, CBFB, CBX6, CBX7, CCDC34, CCDC50, CCDC90B, CCL1, CCNL2, CD47, CDC25B, CDC42SE1, CDH6, CDIN1, CDIP1, CDK10, CDK18, CDK5R2, CDON, CDRT15L2, CECR2, CERS3, CHAF1A, CHD1, CHKA, CHMP3, CHP1, CHRNA1, CIC, CISH, CLASP1, CLEC17A, CLIC5, CLIC6, CLMN, CLSTN2, CNIH2, CNOT6L, COL16A1, COL5A3, COX20, CPEB4, CPSF4, CPT1B, CSF1R, CST9, CTDNEP1, CTNND1, CTSH, CX3CL1, CXCR5, CXXC5, CYB561D1, CYLD, CYP27B1, DAB2, DAGLA, DCAF8, DCHS1, DCP1A, DCUN1D3, DCX, DDI2, DDIT4L, DDX11, DEDD2, DENND11, DERL1, DERL3, DGKI, DGKK, DHDDS, DIP2C, DLST, DNAJB12, DND1, DOC2A, DR1, EDN2, EFCAB12, EFNB3, EGLN1, EHD1, ELAC2, ELL, EMC1, EPHB2, ERBB2, ERG28, ERP44, ETV4, EVPLL, FADS2, FAM170B, FAM222B, FAM53A, FAM53C, FAM78A, FAXDC2, FBXO41, FGF23, FGF5, FHL1, FKBP11, FKBP5, FKBP8, FKTN, FMNL3, FMOD, FNBP1, FNDC3B, FOXN3, FUT8, FXN, GABRA4, GABRB2, GALNT15, GAS2L2, GAS7, GATAD2B, GDNF, GFRA2, GGA3, GGCX, GLCE, GLIS2, GNAI2, GNAO1, GNB2, GNS, GOLGB1, GORAB, GOSR2, GPALPP1, GPATCH2L, GPR161, GPR179, GPR85, GPSM1, GRIP2, GRK3, GRM2, GRM4, GSTM3, HAAO, HAP1, HECTD3, HEMK1, HID1, HJURP, HLA-DOB, HLA-DPA1, HLA-DQA1, HMG20A, HMX2, HNRNPR, HR, HRH3, HSPA12A, HTRA3, HYDIN, IDUA, IER3IP1, IGDCC4, IGF1R, IKZF1, IKZF3, ILRUN, INHBE, INO80D, ISY1-RAB43, ITCH, ITGA11, JUND, JUP, KBTBD13, KBTBD2, KCNB1, KCND1, KCNE1, KCNIP1, KCNJ6, KCNQ2, KCNQ3, KCNS1, KDM5A, KIAA0513, KIF21B, KIN, KLC4, KLF12, KLHL14, KLRC3, KMT2A, KPNA6, LAPTM4B, LARGE1, LARP4B, LASP1, LBH, LCP1, LDLRAP1, LGALS3BP, LGI3, LHFPL4, LIMA1, LIX1, LMX1B, LONRF1, LOXHD1, LPGAT1, LRIT3, LRP4, LRRC39, LSM12, LSP1, LTBP2, LUZP1, LZTFL1, LZTR1, MAB21L3, MAFG, MAML1, MAP3K11, MAP3K14, MAPK8, MAPKAPK2, MARK2, MASP1, MDGA1, MDGA2, MED22, MEF2A, MEF2C, MFAP3L, MGMT, MICU3, MIEF1, MISP, MMRN1, MOCS1, MORC3, MORN5, MPRIP, MPZ, MRPL4, MRPS10, MRTFA, MST1R, MTCL2, MTMR4, MTMR8, MYD88, MYOG, N4BP1, NAA30, NAA60, NAB2, NACC2, NAMPT, NAP1L2, NAT16, NAV1, NCAM2, NCAPH, NCBP3, NCS1, NECTIN1, NEU1, NEURL1, NEURL1B, NEUROD4, NFASC, NFIX, NFX1, NFYA, NIPAL2, NLGN4X, NOL3, NOS1, NOTCH2, NOVA2, NPLOC4, NQO1, NR2E3, NR6A1, NRAS, NRBP2, NRIP2, NTRK2, NUDCD3, ODAD1, ONECUT2, OPRK1, OR2A4, ORAI3, P2RY2, PADI1, PAEP, PAPOLB, PAQR4, PARP6, PATZ1, PAX5, PCDH11X, PCDH11Y, PCDH15, PDPR, PEA15, PEG10, PGD, PGS1, PHB1, PIANP, PIGY, PIK3IP1, PIMREG, PKIG, PLA2G6, PLAGL2, PLCB3, PLEKHA1, PLGLB1, PLGLB2, PLIN5, PLSCR3, PLXNA1, PNKD, PNPLA7, POFUT2, POLR3C, POMGNT1, PPAN-P2RY11, PPM1M, PPP1R9B, PPP6C, PRMT6, PRPH, PRR18, PRR32, PSMB2, PSMC2, PTGS1, PTPN3, PTPRB, PTPRZ1, PUM2, PUSL1, PVALB, PYURF, RAB11FIP1, RAB11FIP4, RAB1B, RAB43, RAPGEF2, RASSF2, RASSF3, RASSF4, RC3H1, REG3G, RELA, RELT, REM1, REPIN1, RGMB, RHBDF2, RHBDL1, RHBDL3, RHBG, RHOG, RHPN1, RIMS1, RIMS2, RIPK2, RMND5B, RND1, RNF103-CHMP3, RNF112, RNF166, RNF186, RNF19B, RNF24, RPRD2, RTF1, RTKN, RUFY3, RUNX1T1, RUSF1, RXRA, SACK1F, SAE1, SARM1, SATB1, SCML1, SCUBE3, SDC3, SEC22C, SECISBP2L, SEMA4A, SEMA4F, SEMA4G, SEMA5A, SEMA7A, SENP8, SERTM1, SF3B3, SFMBT2, SGCZ, SGSM3, SGTA, SH2D5, SH3BGRL2, SH3GL2, SH3PXD2B, SH3TC2, SHCBP1, SHFL, SHISAL1, SHOC1, SIK2, SIK3, SLC10A7, SLC24A4, SLC25A24, SLC2A1, SLC2A13, SLC31A2, SLC36A3, SLC37A1, SLC47A2, SLC6A17, SLC7A6, SMARCC2, SMARCD1, SMG1, SMIM2, SMYD1, SMYD4, SNCG, SNPH, SNX17, SNX8, SOCS4, SOCS7, SOWAHC, SOX10, SOX13, SP1, SPATA31H1, SPOCK2, SPPL2B, SPRN, SPSB4, SPTBN1, SPTBN4, SRGAP2, SSBP2, SSR1, SSR3, ST3GAL1, ST3GAL5, ST6GALNAC5, ST6GALNAC6, ST8SIA3, STAB2, STAT3, STEAP2, STEAP3, STIM1, STIMATE, STK3, STK32B, STK35, STRN, STX1A, SUFU, SUPT4H1, SUSD6, SV2A, SYNGR1, SYT7, SZRD1, TAFA3, TAS1R3, TBC1D13, TBC1D16, TBC1D22A, TBC1D5, TBC1D9B, TBCA, TBR1, TCEA2, TENM4, TENT4A, TENT5A, TEX2, TFB1M, THEM6, THSD4, TIAM1, TICAM1, TLK2, TLL2, TLN2, TLX1, TM4SF18, TMCO1, TMCO4, TMEM106A, TMEM123, TMEM127, TMEM154, TMEM169, TMEM185B, TMEM201, TMEM217, TMEM25, TNFAIP2, TPI1, TPP1, TRAF2, TRIM26, TRIM35, TRIM4, TRIM46, TRIM54, TRIM7, TRIM71, TRIM9, TRIOBP, TRMT61A, TSPAN11, TSPAN3, TSPAN9, TTBK1, TTC39A, TTYH3, TVP23A, UBE2H, ULK3, UNC119B, UNC45A, UNC5A, UNC5B, UNK, USP2, USP7, VANGL1, VAPB, VAV2, VIPR1, VPS39, VPS53, WASF2, WBP1L, WDR26, WDTC1, WHR1, WIPF3, XPC, XPO7, XYLT1, YTHDF3, ZBTB4, ZCRB1, ZER1, ZFAT, ZFP91, ZHX3, ZIC3, ZMAT2, ZMYM3, ZNF213, ZNF319, ZNF34, ZNF385A, ZNF41, ZNF512B, ZNF550, ZNF592, ZNF607, ZNF652, ZNF689, ZNF829, ZNF84, ZNF862, ZSCAN31

Column: 41598_2021_84350_MOESM8_ESM.xlsx-6802-Unnamed_4
Caption: Supplementary Table 2b
Genes (172): AAK1, ABHD12, ACSL3, ADAM19, ADAM22, ADAMTS6, ADGRG6, AGBL1, AMT, ANKRD17, ARF3, ARFGEF2, ASB3, ATRNL1, ATXN7, BBOF1, BEND6, BUB3, CACNA1C, CAMTA1, CARHSP1, CCDC8, CCM2L, CD200R1L, CD3G, CDC14B, CES4A, CLCN2, CLP1, COPS2, COPS6, CREBZF, CTNNA3, CTR9, CYYR1, DLG1, DMAC2, DTNB, DYNAP, EFNA5, EIF1AY, ELOVL1, EPHA6, EPHB1, EPS8L3, EXT2, F13A1, F8A1, FAM227A, FAM76B, FAM81A, FBN1, FBXW10B, FBXW8, FCRL1, FGF23, FLT3, FMN1, FMNL2, FOXC1, GAPT, GLO1, GLRX3, GRIN3A, GSDMA, IGFBP4, IL18BP, IPO13, KCNK1, KCTD4, KIAA0930, KIF20A, LARP1, LEP, LINGO3, LTBP4, MAFK, MAPRE2, MCIDAS, MCTP2, MFF, MINAR1, MRPS33, MS4A3, MXD3, NBR1, NFASC, NIBAN3, NLK, NOC3L, NOL4L, NOTCH2NLA, NOTCH3, NRG2, OAS1, OCA2, OOSP2, OPA3, OSBPL6, PALM3, PAQR3, PCDH9, PCDHB15, PCDHGA7, PHF20, PHF20L1, POGK, PPP1R3E, PPP3R2, PRKACB, PTCD2, PTCH1, PTER, PTPN21, PUS3, PWP1, PYHIN1, QKI, RAB2B, RB1, RBP3, RCOR1, RETREG3, RNASE11, RNF32, ROPN1B, RPL10, RPS6KA3, SAR1B, SAXO1, SEMA3A, SH3RF3, SHBG, SLC22A11, SLC25A18, SLC35B4, SLC6A11, SNCA, SPCS1, SPEF2, SPIN4, STK24, STRN, STXBP3, SWAP70, SYNJ1, TBC1D4, THAP6, TM4SF18, TMEM170A, TOM1L1, TREM1, TREML1, TRIB2, TRIM32, TSPEAR, TTN, TUSC3, UBAP2, UBE2E1, UBE2G1, USP54, VANGL2, VKORC1, WNT4, ZBTB20, ZCCHC4, ZNF124, ZNF214, ZNF516, ZNF70, ZNF862

Column: 41598_2021_84350_MOESM7_ESM.xlsx-22-Unnamed_4
Caption: miRNAs from Table 3. Target genes of these miRNAs are provided as Supplementary Tables **2a**  Supplementary Table 2a
Genes (503): ABHD13, ACER3, ACVR2B, ADAT2, ADCK2, ADCY6, AGBL5, AKT3, ALG9, AMMECR1L, AMOT, ANGEL2, ANKRD13A, ANXA13, APBB2, APCDD1L, APOA5, ARFIP2, ARHGAP45, ARHGEF12, ARHGEF26, ARID3B, ARIH1, ARPC5, ARRB1, ARSD, ASB14, ASB6, ATG2B, ATG4B, ATP5IF1, ATPSCKMT, ATXN1, B4GALT5, BATF3, BCL9, BCL9L, BRWD3, BTBD10, BTBD9, BTG1, C17orf58, C5orf24, C6orf62, CACNA1E, CACUL1, CARMIL1, CAV3, CBL, CCDC157, CCDC47, CCDC85C, CCDC97, CCN1, CCNA2, CCNI2, CCNJL, CCNT2, CD207, CD302, CD80, CDC5L, CDCA7L, CDH5, CDK13, CDKN2C, CDX2, CEBPD, CENPV, CHD7, CHD9, CHRNA2, CHST2, CIDEC, CIITA, CLIC4, CLIP2, CLPB, CNGA2, CNKSR2, CNOT6L, CNTNAP3, CNTNAP3B, COA7, COPS7B, CPEB1, CRACDL, CREB1, CSF1R, CSMD2, CTDSPL2, CTIF, CTSC, CYRIB, CYTH3, DAGLA, DCAF1, DDIT4, DEUP1, DGCR8, DGKE, DGKQ, DISC1, DNAJB5, DNAJC27, DNM3, DPF2, DPM2, DPP10, DPY30, DSE, DUSP10, DUSP18, EDA, EDC3, EEF2K, EFR3B, EIF4EBP2, EIF4EBP3, ELAVL1, ELF5, ELOVL6, EMILIN3, EMP1, EMX2, ENO1, EP300, EPB41L2, EPC1, ERBB3, ERBB4, ERCC2, ESR1, ESS2, ETS2, FAM53C, FAS, FBN2, FBRS, FBXL19, FBXO34, FBXO41, FBXO45, FBXO46, FBXW7, FGD6, FGFR1OP2, FIBCD1, FMN1, FMNL2, FNBP4, FRAT2, FTL, FURIN, FUT9, GABBR2, GALNT17, GALNT3, GARRE1, GATM, GHRHR, GIGYF2, GLIPR2, GLIS2, GNAI3, GNB4, GOLGA1, GPBP1, GPR107, GPR132, GPSM2, GRM5, GSTM2, GTF2B, GUCD1, GUK1, H3-3B, H3-5, HDAC4, HERPUD2, HEY2, HGSNAT, HIPK1, HMCN1, HOMER1, HOMER3, HOXA4, HTR3A, HTT, HUNK, ICA1L, IKZF4, IL13RA1, IL17RD, IL27RA, IL33R, IL6R, INO80E, INPP5B, IPO7, JARID2, KALRN, KAT6A, KAT6B, KAT7, KCNAB1, KCNE5, KCNH1, KCNJ13, KCNK10, KCTD10, KDM3A, KDM6B, KHNYN, KIAA0040, KICS2, KIF24, KIRREL3, KLF6, KLF7, KLHDC8B, LAMC1, LHX6, LIN7C, LPP, LRCH1, LRP12, LRRC1, LRRC73, LY75-CD302, LYST, LZIC, MAGI2, MAP2K4, MAP3K13, MAPK14, MAPK8IP3, MAT2A, MAX, MDC1, MECOM, MECP2, MED28, MFGE8, MFN1, MGAT3, MGAT5, MICAL2, MICOS13, MIDEAS, MIEF2, MLKL, MLLT1, MOB1B, MON2, MPZL3, MR1, MSL2, MTDH, MTF1, MTHFD2, MTHFR, MTMR2, MVB12B, MXD1, MYCBP, N4BP2, NAA20, NAV1, NCMAP, NCOA1, NDEL1, NECAP1, NEFM, NEGR1, NEMP2, NET1, NFYA, NLRP3, NPAS3, NPNT, NRAS, NT5E, NTNG1, NTRK2, NUDT4, NUF2, NUS1, NUSAP1, NYAP2, ODF1, OGN, OPN5, OPRL1, OSM, OTUD6B, PABPC4L, PADI2, PAFAH1B2, PAIP2B, PALD1, PALM, PCGF5, PCLO, PCNP, PDE1A, PDE5A, PDIK1L, PDS5A, PDSS1, PENK, PHACTR2, PHC1, PHF23, PHF8, PHLPP1, PIP4K2B, PKHD1, PLAGL2, PLBD2, PLCXD3, PNISR, POGK, PPARA, PPM1K, PPP1R15B, PPP1R3B, PRCD, PRCP, PRDM11, PRDM16, PRDM4, PRELID2, PRKAR2A, PRMT2, PROX1, PRPF38A, PRRC1, PRRC2C, PSD4, PSEN1, PTEN, PTGS1, PTP4A3, PTPN1, PTPN2, PURB, RAB26, RAB3C, RAB5B, RAPGEF3, RAPGEFL1, RASSF10, RBM15, RCC2, RCOR1, RFXANK, RGP1, RGS2, RIC8B, RIMS4, RIOK2, RMDN3, RNF44, RP2, RPGR, RPL13, RPS6KC1, RSBN1, RUFY2, RXFP2, RYR1, SCYL3, SEC23B, SEPHS1, SESN1, SFXN1, SFXN3, SH3KBP1, SH3PXD2A, SIRT1, SKI, SLC16A14, SLC24A2, SLC26A9, SLC30A4, SLC30A8, SLC45A4, SLC6A1, SLC6A17, SLC7A2, SLC9A1, SLC9A5, SLC9A6, SLFN5, SMAD4, SMAP1, SMG7, SMIM43, SMLR1, SMPD1, SNAI1, SNAP91, SNRK, SNX18, SNX8, SOCS2, SP1, SP100, SPOCK1, SPTY2D1, SRSF10, STAG2, STK26, STK39, STN1, STOX2, STYX, SUGT1, SV2A, SYNE1, SZRD1, TACR3, TAGLN, TET2, TGFBR1, TGM6, THAP11, TIAM1, TJAP1, TLR8, TMSB15B, TNFRSF10D, TNFRSF13B, TNKS2, TNRC6B, TP53, TP53INP1, TPI1, TPM3, TRABD2B, TRAPPC2L, TRIB2, TRIM13, TRIM66, TRIOBP, TRIP11, TRNAU1AP, TRPM7, TRUB1, TSPAN15, TSPAN33, TSPOAP1, TTC9, TTL, TTYH3, TUB, TYRO3, UBE2K, UBE2N, UGCG, UHRF2, ULBP1, ULBP3, UNC119B, UNC5D, UNK, USP37, USP44, USP46, UTP18, VAPB, VASP, VEZF1, VIT, VMA12, VPS53, VSNL1, VXN, WARS2, WASF1, WDR26, WDR33, WDR82, WEE1, WNT5A, WRNIP1, WWC2, YARS1, YWHAZ, ZBTB39, ZCCHC14, ZDHHC16, ZFYVE9, ZMYM4, ZNF407, ZNF451, ZNF609, ZNF618, ZNF704, ZNF706, ZNHIT3, ZNRF2
